Source: Rummagene, which extracts columns of genes from supplementary tables. Genes are given as human symbols even where the study used another organism, and not in the table's order.

Genes (5): KRT7 KRT3 KRT4 KRT1 KRT5
Column: pone.0309942.s001.pdf-0-Unnamed_0

Paper: PMC11426467
